Gene lists read by software from the paper's tables and supplementary files (Rummagene). Names were converted to human gene symbols, whatever the organism studied; row order is not kept.

Genes (7): CTNNB1 ABCB1 GATA3 BMP7 SERPINE1 PYGL DOK5
Column: pme-2020-0183.nxml-Table_1-Gene
Caption: has been reported in the literature. Thirteen SNPs have been clinically linked to dexamethasone (**Table 1**)  List of clinically annotated variants for dexamethasoneABCB1SERPINE1DOK5LINC00251BMP7PROX1-AS1PYGLGATA3CTNNB1

Paper: PMC8186476
